Gene lists read by software from the paper's tables and supplementary files (Rummagene). Names were converted to human gene symbols, whatever the organism studied; row order is not kept.

Genes (7): TLR4 MAPK14 MAPK1 MYD88 IRF7 JUN FASLG
Column: fvets-04-00192.nxml--Gene
Caption: cDNA was made using the High-Capacity cDNA Reverse Transcriptase Kit (Thermo Fisher Scientific) from **1**  Assays used in real-time PCRMAPK1MAPK14JUNFASLGTLR4MYD88IRF7INFB18S

Paper: PMC5693913
